Paper: PMC10730859
Source: Rummagene, which extracts columns of genes from supplementary tables. Genes are given as human symbols even where the study used another organism, and not in the table's order.

Column: 41420_2023_1762_MOESM1_ESM.docx-1-Name
Caption: min, and electrocardiograms were monitored, which revealed significant ST-segment elevation in MI rats (Fig. **S1A**)  Supplemental Information
Genes (6): COQ9, RNF2, NDUFB5, ETFDH, NDUFS1, ETFA
